Gene lists read by software from the paper's tables and supplementary files (Rummagene). Names were converted to human gene symbols, whatever the organism studied; row order is not kept.

Genes (10): ELOVL6, FAS, FTO, IL6, METTL14, METTL3, SC5D, SCD, YTHDF2, YTHDF3
Column: Table1.docx-0-Target_gene
Caption: Click here for additional data file

Genes (13): ANKRD11, BAHCC1, C4A, FTSJ3, GSE1, MED1, MYH10, NCOR2, NES, SETD2, TCOF1, TNRC18, ZC3H13
Column: Table4.docx-0-Gene_symbol
Caption: Click here for additional data file

Genes (878): ABCA1, ABCB11, ABHD17C, ABL2, ABR, ABRACL, ABRAXAS2, ACOT11, ACVR1B, ADAMTS15, ADAMTS7, ADAT1, ADCY9, ADD3, ADGRA2, ADGRA3, ADPRS, ADRB1, AFDN, AGPAT2, AGPAT3, AHCYL2, AIMP2, AIP, AJM1, AKTIP, ALG2, ALG8, ALKBH4, AMBRA1, AMMECR1L, AMOTL2, ANGEL1, ANGEL2, ANKHD1, ANKRD16, ANKRD40, ANKRD49, ANKRD54, ANKS1A, ANO1, ANTKMT, AP5M1, APC, APLNR, AQR, AR, ARB2A, ARG2, ARHGAP11A, ARHGAP12, ARHGAP21, ARHGAP25, ARHGAP45, ARHGAP6, ARHGEF10L, ARHGEF3, ARID1B, ARID3A, ARID3B, ARSA, ARSI, ART1, ASAP3, ASH2L, ASNSD1, ASPA, ATAD2B, ATF1, ATF7IP, ATL1, ATN1, ATOSA, ATOSB, ATP2B1, ATP2B4, ATP7B, ATRIP, ATXN1L, AXIN2, B3GNT2, B3GNT9, B4GALT3, BACH1, BAG5, BAHCC1, BAHD1, BATF, BBS2, BCAR3, BCL9, BDH1, BEND5, BEND7, BFAR, BLNK, BLOC1S6, BLTP2, BMP2, BMP6, BRD10, BRF1, BRMS1L, BRWD1, BRWD3, BTD, BTK, BZW2, C1orf174, C2, C2CD2, C2CD2L, C3orf38, CABIN1, CABLES1, CACHD1, CAMK2G, CANT1, CASKIN2, CBFA2T3, CCDC15, CCDC167, CCDC28A, CCDC71, CCND3, CCNE1, CCNY, CD180, CD276, CDC123, CDC40, CDC42BPB, CDH23, CDK10, CDK13, CDK5RAP1, CHD6, CHST12, CHTF18, CKAP4, CLCN3, CLCN5, CLIC4, CLN5, CMAS, CNEP1R1, CNKSR1, CNOT4, COL5A2, COLGALT2, COP1, COPS7A, CORO7, COTL1, COX16, COX19, CPEB4, CPSF2, CRADD, CRCP, CREBBP, CREM, CSRNP1, CTBP2, CTDSP1, CTDSPL2, CTIF, CUX1, CUX2, CXCL12, CXXC5, CYB5D2, D2HGDH, DAB2IP, DAPP1, DCAF5, DDX17, DDX20, DEF6, DEGS1, DENND2A, DENND5B, DEPTOR, DET1, DEUP1, DGKZ, DHCR7, DHX40, DLG3, DLL1, DNMBP, DNPEP, DOCK7, DOK2, DPH2, DPH7, DRC4, DSE, DSG2, DUSP14, DUSP16, DVL1, DYNC1H1, E2F1, EARS2, ECHDC1, EDC3, EIF4G3, ELK4, EMC3, ENC1, ENGASE, ENPEP, EPC2, EPHB3, ERBB2, ERN2, ESRP2, ETFA, ETNK2, EVL, EXOC3L1, F5, FAM107B, FAM110D, FAM114A2, FAM171A1, FAM217B, FAM53A, FAM76A, FANCI, FANCL, FANCM, FASN, FASTKD5, FBXL8, FBXO28, FBXO42, FBXW7, FCF1, FCHSD1, FDXACB1, FEN1, FES, FGFR2, FGFR3, FGFRL1, FHIP1B, FKBP15, FLAD1, FMO3, FOXN3, FOXP1, FPGT, FRMD4A, FRMD4B, FRS3, FTSJ3, FUBP1, FUBP3, FZD1, FZD3, GAS1, GATA4, GCC1, GCNT4, GDPD5, GDPGP1, GEMIN4, GFOD2, GFRA2, GGPS1, GID4, GJA5, GLCE, GLE1, GLT8D1, GLYCTK, GNA13, GOLGA4, GOLGA5, GORAB, GPAM, GPAT4, GPATCH11, GPC4, GPRC5C, GRAMD1C, GRIN2C, GSE1, GTF2H4, GTPBP10, GTPBP2, H6PD, HAGHL, HDAC4, HDAC9, HEG1, HEPH, HIP1, HMG20B, HNF1A, HNF1B, HNRNPA0, HOGA1, HOXA2, HPS4, HS2ST1, HS6ST2, HSD3B7, HTATIP2, HTR7, HYAL1, HYKK, IFFO1, IFT38, IFT54, IGDCC4, IGFALS, IHH, IL17RA, IL34, IL4I1, INCENP, INF2, ING5, INHBA, INPP5D, INTS10, INTS12, INTS2, INTS3, IPO13, IPO8, IRF2BPL, IRF5, IRS1, ITGB2, ITGB5, JADE3, JARID2, JDP2, JMJD6, JMJD8, JOSD1, KANK4, KAT6A, KBTBD4, KCNC1, KCNK1, KCNS1, KCTD14, KCTD6, KDM5B, KIAA1671, KIF13A, KIF3B, KIF3C, KLF12, KLF4, KLHL12, KLHL15, KLHL25, KLHL28, KLHL3, KLHL36, KMT2C, KMT5B, KNOP1, L2HGDH, L3MBTL2, LAMB3, LARGE2, LARS2, LCK, LIMA1, LIMD1, LIMK1, LIMK2, LIPH, LLGL2, LMF1, LMTK1, LNX2, LRATD1, LRP4, LRP6, LRRC15, LRRC3B, LRRC3C, LRRK1, LRSAM1, LY75, LYSET, LYSMD3, LZTS2, MAFG, MALT1, MAMLD1, MAN1A2, MAP2K5, MAP3K13, MAP7, MAP7D1, MAP7D2, MAPK8IP3, MAPRE1, MAPRE2, MARCHF2, MARK1, MAST2, MAST3, MAU2, MBD5, MCCC1, MCM2, MCM3, MCM6, MCM9, MED1, MEF2D, MEIS2, MELTF, METTL14, MEX3D, MFHAS1, MGA, MGAT3, MGAT4C, MIB2, MICAL1, MIEF2, MIIP, MLLT1, MLLT10, MLLT6, MOB3C, MON1A, MORC3, MRPS2, MSL3, MT-ND3, MTA1, MTF2, MTG1, MTHFD2, MTIF2, MTMR9, MTRF1L, MUC4, MVB12B, MYD88, MYLIP, MYLK, MYO18A, MYO1F, MYO9A, MYRF, NAB1, NAPEPLD, NCKIPSD, NCOA1, NCOA2, NCOR1, NDUFAF4, NES, NEU3, NEURL1B, NFASC, NGLY1, NHERF4, NIBAN2, NISCH, NKAP, NKIRAS1, NLGN3, NLRC5, NLRX1, NME6, NOTCH1, NOXO1, NPDC1, NPL, NPNT, NQO2, NR0B1, NR0B2, NRG4, NRROS, NSD1, NT5M, NUFIP1, NUP42, NUP98, NXPE3, OCRL, OIT3, OPHN1, OPTN, ORAI2, ORMDL3, OSBP2, OTUD7B, P2RX2, P2RX7, PABIR1, PACC1, PACS2, PACSIN3, PAQR7, PARP12, PCDH12, PCDHGC3, PCMT1, PELI2, PEX12, PGAP2, PGAP4, PGPEP1, PGS1, PHC1, PHETA2, PHF13, PHKA1, PHLPP2, PHTF1, PHYH, PIK3C2B, PIK3CD, PIP4K2A, PIP4K2B, PITPNM2, PLA1A, PLA2G7, PLCD1, PLCXD1, PLEKHA6, PLEKHB1, PLK2, PLXNC1, PNKD, PODXL, POLG, POMK, POU4F3, PPARD, PPIP5K1, PPME1, PPP1R16B, PPP1R3B, PPP1R3C, PPP1R8, PPP2CA, PPP2R2B, PPP2R3B, PPP4R3A, PRDM11, PRDM4, PRICKLE2, PRKDC, PRRC2B, PRRC2C, PSMD2, PSMF1, PTDSS2, PTGR3, PTK7, PTPN4, PTPRF, PTPRG, PTPRJ, PTPRS, PTRHD1, PURA, PXDC1, PYGB, PYGL, PYROXD1, QKI, R3HCC1L, R3HDM1, RAB44, RAB9B, RABGAP1, RABIF, RALGPS2, RANBP3, RAPGEF1, RAPGEF2, RAPH1, RASAL2, RBFA, RBM12B, RBM6, RBMX, RBSN, RCOR3, RCSD1, RERE, REXO4, RFFL, RFTN1, RFX7, RFXANK, RGL1, RGS19, RGS3, RGS8, RHOBTB2, RHOG, RIOK3, RIOX2, RIPK2, RIPK4, RLIM, RMDN2, RMDN3, RNF111, RNF14, RNF169, RNF26, RNF6, ROR1, RP2, RPS6KB1, RPS6KC1, RPS6KL1, RPUSD1, RPUSD4, RRAGC, RREB1, RRM2B, RRP1B, RRP7A, RSRC1, RSRC2, RUBCN, RUBCNL, RUFY4, RUNX3, RWDD1, RYK, SAMD11, SAMHD1, SC5D, SCAP, SCARB1, SCD, SCLY, SCMH1, SCN4A, SCNN1G, SECISBP2L, SEL1L, SELENON, SELENOO, SEMA5B, SEMA6D, SENP6, SERPINH1, SETD2, SETD5, SF3A3, SFRP1, SH3BGRL, SH3KBP1, SHROOM2, SHROOM4, SIK1, SLC20A1, SLC25A37, SLC25A39, SLC25A47, SLC26A2, SLC29A1, SLC29A3, SLC35A1, SLC35B2, SLC38A12, SLC38A3, SLC38A7, SLC39A13, SLC52A3, SLC5A3, SLC60A2, SLC66A2, SLC6A4, SLC9A7, SLCO4A1, SLITRK2, SLTM, SLX4, SMAD3, SMCR8, SMG1, SMOX, SMURF1, SNED1, SNTB1, SNX18, SNX19, SNX21, SOAT1, SOCS2, SOCS4, SOX13, SOX18, SP5, SPATA20, SPATS2L, SPECC1L, SPOCK2, SPRED2, SPRTN, SPRY2, SPTBN5, SQLE, SSH1, ST3GAL6, STAMBP, STEEP1, STK10, STRADA, STT3B, SUCLG2, SUCO, SUDS3, SUN2, SUSD6, SYBU, SYNGR1, TACC1, TADA3, TAF13, TAGAP, TALDO1, TANC1, TAPT1, TARBP1, TASOR2, TBC1D22B, TBC1D24, TBC1D30, TBC1D4, TBC1D9, TBCCD1, TBCEL, TBL1X, TCF20, TEDC1, TEK, TENM3, TENT5B, TET3, TGFBR2, TGIF2, TGM4, TGS1, THAP12, THAP9, THBD, THOC1, THRA, THRAP3, THUMPD2, TIA1, TICAM1, TIGD3, TIMM8A, TIPE1, TMCC1, TMCC2, TMEM100, TMEM119, TMEM154, TMEM169, TMEM184C, TMEM200A, TMEM259, TMEM53, TMEM62, TMEM63A, TMEM63B, TMLHE, TNFAIP8, TNFRSF25, TNIP2, TNNI3K, TNRC18, TNRC6B, TOB1, TOB2, TOP1, TOP3A, TOR1AIP1, TOR2A, TP53BP2, TRADD, TRAK2, TRIM13, TRIM35, TRIM45, TRIP4, TRMT10C, TRMT5, TRMU, TRPC1, TSC1, TSC22D1, TSC22D2, TSNAX, TTC3, TTLL4, TTYH2, TUBB2B, TUT7, TXLNA, TXNL1, TYRO3, UBAC2, UBE3A, UBE4A, UBIAD1, UBN1, UBTD1, UNC119B, UNC93B1, UPF2, UPF3B, UQCC1, URB1, USF3, USP2, USP31, USP34, USP5, USPL1, VANGL1, VEZT, VPS36, VPS53, VWCE, WASL, WDFY4, WDR5, WDR59, WDR6, WDR81, WDR89, WDTC1, WFS1, WHAMM, WWC1, YOD1, ZBED1, ZBTB11, ZBTB14, ZBTB33, ZBTB5, ZC3H6, ZCCHC17, ZEB2, ZFHX3, ZFP64, ZFPM1, ZMAT2, ZMYM3, ZNF318, ZNF319, ZNF384, ZNF438, ZNF652, ZNF687, ZNF704, ZNF839, ZSWIM3, ZSWIM8, ZYG11B
Column: Table3.xlsx-different_peak-geneName
Caption: Click here for additional data file

Paper: PMC8914017
